Source: Rummagene, which extracts columns of genes from supplementary tables. Genes are given as human symbols even where the study used another organism, and not in the table's order.

Genes (1976): HCST, PPP1R15A, ZBTB38, RNF216, SP110, SUCLG1, GNPDA1, NUP42, SULF2, MYO15B, PDE7A, SLC25A25, NRROS, ANTKMT, ATG12, CASP9, KIAA0319L, LMNB1, NFIL3, NBR1, UBL5, IRF1, KCNE3, COMMD3, GAK, COMMD6, INTS8, ANKFY1, PARG, DAGLB, TNRC18, CARD8, MVB12A, NNT, DUSP6, SLC35H1, NACA, AUP1, OSBPL1A, EEF1B2, DAXX, LRRK2, HHEX, MSRB1, MRPL57, GIMAP7, EPRS1, CCT4, CLASRP, MRPL18, RAB11FIP1, RGL2, MRPL55, NOSIP, MRPL24, WIPI2, RREB1, BPTF, TMEM60, RELT, TMTC2, TTC19, IL27RA, JKAMP, TIMM13, SLC24A4, STK25, KLHDC10, SIGLEC7, CYCS, NCBP3, FYRD1, MT-ND1, SON, TMEM141, SPTLC2, UCHL3, DYNLT1, COG4, METAP2, C19orf25, ZNF331, MBNL2, SNAPC5, IFI16, VPS53, PTGES2, MT-ND4L, HDAC5, PPP1R11, IARS2, UBXN2A, TET3, IVD, TES, SLC39A11, TGIF1, NUP50, TBXAS1, ADCY9, THADA, TANGO6, BRAT1, SLC2A9, SH3BP1, KSR1, MED29, COPZ1, DDHD1, LRRC8D, ARRDC1, NSUN6, DGCR2, ZNF700, TRAPPC3, TASOR, PDE3A, ZCCHC7, TUT7, PBDC1, GAB3, RARA, UGP2, NCOA7, FOLR3, ING1, PLIN2, GPR155, PSMB5, MRFAP1, SIL1, MAP4, VSTM1, TFEB, RPS7, ATM, KHDC4, ZCWPW2, ATG2A, PDE6D, NFATC3, YJU2B, OSER1, RPAIN, HAPSTR1, TOMM5, FOSL1, TBC1D8, IL10RB, VPS50, TTC13, PIK3C3, LAGE3, TRPM2, NUDCD2, ATP2B4, BRD3, PRMT9, ZNF524, MRPL4, NDUFB4, DNPEP, RAB27A, CLCN7, UPF2, DDX52, SIDT2, COMMD8, STYXL1, SELENOH, MPHOSPH8, AKR1B1, IRAK4, PSMA7, PPFIA1, CCDC88C, ANKMY1, TOLLIP, SS18L2, SAR1B, CLK3, TGFBI, CLEC7A, NIFK, ATP6V0A1, PLBD1, EIF5B, HSPA1A, NR4A1, RPL13, BOLA2, TBC1D14, ARGLU1, SMCHD1, RPS10, EEF1E1, MAP3K14, PDE4A, THOC7, TYW1B, FBXL5, ARID4B, RETREG3, TMEM223, HTATIP2, MT-ND4, SMIM15, MCEMP1, ASCC3, TRIM56, PAXX, TXNDC15, PHAF1, LMNB2, TBC1D7, AKAP13, TOM1, CCDC88B, PYM1, ENY2, ATP6V1E1, MRPL52, SNRNP70, EDEM3, CBX1, ANKRD13D, MRPS12, MRPS5, ATP5MG, TRANK1, TSPAN3, MAU2, COA4, MT-ND5, ODR4, TOM1L2, RTN1, AZI2, PCBP2, THOC6, PPP1R21, VTA1, SREK1IP1, KANSL1, LILRB3, RAI1, MR1, CD300A, SNRPB2, STXBP2, LPCAT3, TTC1, MOB1B, APIP, PHC2, SNRPE, CRTC1, CACNA2D3, GTF2H1, MBD6, AK2, NDFIP1, VEGFA, RPS23, TRIM38, EMC6, UBE2D3, MBD3, ZBTB25, TRIP11, TBCC, RPL19, FAM111A, COX7C, NARS1, RPS13, BLVRB, UTP18, ARHGEF18, IRF5, SLC35E2B, PHF14, CRLS1, COA8, HDHD5, TMEM205, SLC25A33, RPL5, RPL35A, MRPL19, FAM193B, KCTD12, FASTKD4, SETD3, HAUS4, CALCOCO1, POP5, TDG, RPL39, SLFN12, HSPH1, GAA, TMSB10, CYB5R1, RETN, TWF2, JMJD6, HNRNPU, METTL22, HERC5, SKAP2, BRI3BP, WDR6, PHF20L1, NADK, KRIT1, CDC26, RTF1, CORO7, RPS21, CMTM7, RBIS, SDR39U1, NDUFAF8, CAB39, PNPLA2, FCN1, NOP10, MAST3, RNF181, PREB, IKBKB, HK3, TAF11, PSMG4, INIP, RAB37, CBFA2T2, SPART, RPL7A, STIP1, ZC3H13, BORCS5, SMARCA5, ALAS1, SOX4, CBFA2T3, RPP25L, NTMT1, SNX10, RNASE2, LTBR, PRPF38B, GLIPR1, ALDH3A2, ASGR1, ATP6V1B2, PSMA5, HSBP1, CSNK1G1, ZBED11, OSCAR, RBKS, ATP5MJ, ATG16L2, RPL22, MLLT10, DCLRE1C, CSNK2A1, GLO1, SLC9A9, GNAQ, BAG1, GADD45GIP1, GIT2, ZNF106, MICOS10, TACC3, GSE1, RNF149, DYNLL2, ANAPC13, ATP5ME, NICOL1, TOP1, C11orf21, KIAA0513, PIN4, NOL12, YDJC, ZMAT5, CDK2AP2, CIITA, LAMTOR2, UQCR10, TOB1, SYVN1, ACTG1, MAVS, RELCH, TNS3, SEC61G, TMEM154, KLF4, PSMC6, MEGF9, PDIA4, SLBP, ACYP2, C12orf57, NANS, C1QBP, SLC50A1, CD2BP2, EIF3J, LRRC23, PDIA3, RPL12, PTRH2, CX3CR1, RFX1, RAB7A, SIGIRR, VPS4A, SMARCD2, MRPL51, TMX2, MSH3, NDUFB5, TNFRSF1A, RNF41, DGKG, ZNF217, NDE1, RABGEF1, HSPBAP1, MITD1, TMEM165, MICU1, RANBP2, UBN1, ASCL2, RPS8, DNAJB9, RER1, ERI3, IL6ST, ABL1, CLNS1A, ARID1B, LCORL, SSH2, ELOVL1, SDHAF1, TMEM170A, CLEC2D, ESF1, AHCY, PIK3CD, SEPHS2, TMCO1, FMC1, DPY30, NEK9, SAE1, DGKZ, JOSD1, CCAR1, TRAF3IP3, ANKRD10, ADISSP, CCDC112, AFF1, SMIM26, PABPC4, UBE2V2, MAP2K5, CHTF8, CHCHD10, VPS45, NEU1, CLPB, LARP4, C11orf98, FRAT1, DDT, P4HA1, TGOLN2, PTPN9, TMEM256, CCR2, NKIRAS2, EMC8, PREP, GPD2, LAMTOR1, TMEM35B, ZC3H6, HDAC9, METTL6, MTAP, EMSY, SYTL3, COQ7, AGTRAP, STK24, BAK1, EIF4EBP2, RPL32, ATP5MK, PTPN22, RIC8A, HSP90AA1, ENGASE, ELL, NQO2, FAM117A, HPCAL1, C1orf35, CXCL2, ERLEC1, ZC3H4, LCMT1, NPC1, NDUFB7, TSPYL2, PHACTR2, CCNL2, MRPL42, MAT2A, DCTPP1, MT-CYB, ST13, CHMP4A, HSPD1, MRPL34, ITGA5, ROCK2, TOP3A, IER2, RNF166, GTF2E2, NIPA2, KIF22, NCKAP5L, SLC12A9, FCGR3A, TXNRD2, JAK2, KBTBD2, COX5B, GTF2A2, TUBGCP3, MAN1B1, AKR1A1, FAM222B, BSCL2, TRAF7, YIF1B, ARFIP1, SIGLEC1, MDP1, KLHL8, ERICH1, TXNDC11, SART3, ALDH1A1, MRPS6, SNAPC3, SNX27, CCDC28A, CREB3L2, IMP4, ADSS2, ZNF414, NDUFB10, SMIM12, MPLKIP, DPM2, ARPC1B, DUS2, AP1S2, MTLN, LSM7, ZKSCAN1, INPP5D, RPP21, LGALS1, CCND3, GIMAP8, VMP1, ROGDI, LMBR1L, TNFSF10, SAP30, SKIC3, PAK1, POLG2, NUP210, CTSD, COA5, HLA-DPB1, RPS27, RPL7L1, ARL11, FAM78A, KATNBL1, MTCH2, MAPK8IP3, PLOD1, TNFRSF14, OST4, CORO1A, NDUFA11, HDAC7, COG2, FES, ELP5, POP7, HNRNPF, GOLGA1, TMEM181, DCAF6, USE1, PPP1R10, DDX27, EIF2B3, EIF4G3, LRRC47, ERC1, ARL6IP1, APOBEC3G, MYLIP, BAZ2B, MIF4GD, ZNF276, CBL, TALDO1, CHURC1, ASXL2, TBCK, ARFGAP1, CEBPA, LFNG, GTF2I, HERC2, SNAPC2, LSM4, VSIR, NLRC5, GRK5, RPS12, GDE1, ZCCHC8, ADCY7, EVI2A, SCNM1, KRI1, TYW1, XPO6, REV3L, ARFGAP2, SLC38A10, PPIE, PPP1R12B, ZBTB10, AHCYL2, SLC17A5, PMVK, TLR5, ATF1, IQSEC2, TMA7, BST2, PHKG2, SMIM20, ALG3, RMND5A, NOP56, RAB9A, PAM16, NDUFAB1, ZBTB48, UQCC3, MT-CO1, HIKESHI, HM13, TOB2, RNASET2, HDDC2, PDS5A, TMA16, RPS26, MEF2C, MT-CO3, SNX1, FBXL20, BLOC1S2, FAM135A, FAM13A, HMBOX1, CREB5, MPP7, CPEB3, CMC2, CKLF, WDR44, SQSTM1, MKNK2, ATP6V0E1, DENND4B, PDCD4, TMEM126B, ORMDL1, LAT2, BANP, THAP2, MT-ND3, PITPNC1, TATDN1, ODC1, NAA38, SUMF2, HLA-DMB, TPI1, ATP10D, TMC8, RAE1, PAGR1, UBR2, DENND6B, TRIOBP, FBXO33, CMC1, DPYD, CASP10, NKTR, FLYWCH2, ARMH3, SEC61A1, UBL7, GNPAT, ADGRE2, PPT1, ARHGAP24, CYP51A1, STAT2, SELPLG, COMMD5, WDR46, SLC37A2, LMO4, DLGAP4, UQCR11, P4HB, ZNF22, UTP6, COPS7A, IL6R, WIPF1, TMEM131L, GMCL1, RSPRY1, TCF20, P2RX1, GIMAP6, EIF4EBP1, DDIT3, STK39, TASL, GIMAP1, PRKAR2A, DNAJC13, NXPE3, C14orf119, STX8, NRBF2, DIPK2A, CCNG2, TNFSF13, PXK, CRLF3, SIGLEC9, PADI4, ZNF516, PARP4, ZDHHC7, SCAPER, CDR2, MRPL33, COX7B, EXT1, ERO1B, MRPL41, OAZ1, DCAF7, ATP5MC3, SAMHD1, NXF1, FHL3, RB1, SND1, DDX3Y, NDUFC2, TSPAN32, SKP1, DYNC1H1, ANAPC16, SLCO5A1, PSMD9, PATL2, GCN1, C6orf120, PRR12, COMMD9, ZNF280D, CST3, ABR, PFKFB4, PSMB10, MLX, HPS5, PDPK1, VPS4B, SMIM7, H2AZ1, SERGEF, GRAMD1B, RPS15A, MINK1, RASSF4, IFT20, TXNDC17, MRPL23, PHYKPL, ACAP3, GPN3, AFF4, AKAP10, HEATR5A, CNPY3, POLR1H, IL17RA, ZFAND5, CSNK1D, SAMD9L, TRIM69, FSAF1, CPVL, S100A8, C9orf72, CMIP, CYSLTR1, ST6GAL1, ARHGAP9, IRS2, DALRD3, CARS2, MRPL58, GATAD1, DNTTIP1, IRF2, MTX1, NSL1, GOPC, ZNF846, RBM26, TMEM179B, SNX29, PISD, COQ8A, NEK6, KDM5A, TBCA, MXD3, UBXN4, MAN2A2, KRCC1, CREBRF, BTF3L4, FRY, VPS72, SUFU, NOD2, LYRM1, RNF44, IFT25, PPP6R2, HCCS, UTY, CD84, ABHD5, SLC31A1, LRRC58, HERPUD1, MRPS23, DDX39A, RCBTB2, OTULINL, CRYBG3, INPP4A, CEP164, DUSP10, UQCC5, CLEC4A, DDX23, MOSPD2, EEA1, NFAM1, PIEZO1, FOS, PSMB8, POLD4, ERVK3-1, TSNAX, HK2, TSC22D4, ABI3, RAB14, PURA, NDUFV1, AASDHPPT, ERF, PSTPIP1, HAX1, MTIF3, AMD1, ARIH1, UBQLN1, TRAPPC12, IER3, CAMK2G, SLC22A15, ZNF609, RFK, NLRP1, N4BP2L1, LRCH4, ATP11A, SMC3, TIA1, OXR1, IGFLR1, THUMPD1, STX3, COLGALT1, UBE4B, LYSMD2, GTF2A1, CD164, APEX1, PGD, CYREN, GPBAR1, TNRC6B, SNAPIN, OARD1, SPTBN1, TRAFD1, CDK10, DHX29, CGAS, RNASE6, NAGK, ZMYM4, CAMKMT, POLR2L, NDUFAF3, TYMP, SNX4, STX5, ITPRIP, TXNRD1, RERE, SIN3B, MEF2D, HPSE, ZFTRAF1, NAA60, BICRAL, FGD3, NAAA, ERLIN2, DIP2B, JPT1, ZNF638, ZBTB2, LZIC, RPS6KA1, MAML3, MTG1, LSM6, BLTP2, PSMD12, NDUFB2, PHF21A, ANO10, GFUS, HMGXB3, HERC4, METTL21A, RAB3D, ADI1, NDUFA7, N4BP2L2, CYB561A3, RAD50, MCU, MTMR10, COPS9, HEXA, MRPS11, ARPC4, LIMD2, RPA3, EXOSC5, SIK2, USP22, FUOM, BTN3A2, MSL2, FRMD4B, MTMR11, TNK2, ATP1B3, ASH1L, APC, IPMK, MNDA, CYTH4, CUEDC2, RRP12, NDUFA1, SLC4A2, LUZP1, KCNAB2, ZZEF1, NUP214, PTPRE, HSPE1, PYCARD, PIGK, ABHD18, TIAL1, ARL8A, AGO3, GABARAPL2, NSFL1C, PPM1D, PA2G4, INTS3, EEFSEC, ABCD1, THYN1, ANP32E, SLC27A1, TNFRSF10B, NT5C, DUSP18, SPTSSA, ZNF143, JAML, TM2D3, FOSL2, SSNA1, JMY, ANAPC11, H4C3, SAP25, GTF2H5, SAT2, DDX1, CXCL8, ARAP1, MAP3K3, TXN2, DHX16, FXN, METTL17, MCTS1, DOK2, MBTD1, CDK12, GZF1, YME1L1, NSD1, QSER1, MBD4, SLTM, IFFO1, TNFRSF10D, RBM6, EAF2, GPANK1, SRBD1, SLC27A3, CD33, TPD52L2, PLCB1, PPCS, RNASEH2B, NAGPA, DNAJC1, TEPSIN, MRPL38, BZW2, STK38L, R3HDM2, PRCP, DDX50, TUBA1C, HOOK2, CCDC159, TRAPPC9, MGA, SLC25A1, EIF2S2, SELENOS, NDUFA13, CKS2, NDST1, FGD6, CHD9, DENND2D, TRERF1, USP42, CSF3R, LONP1, SETD7, ECHDC1, RAB29, EIF4A3, LPIN2, IFRD1, DHRS4L2, RPL36A, MBOAT1, ABCA7, EIF3L, JUNB, YIPF4, AP5B1, GMPPA, APOL6, CLEC16A, HDAC4, SNAP23, TCP1, GTF2F2, CALHM2, SLC25A3, TRIM14, SLC25A11, SF3B5, NDUFB1, BTN3A1, SETDB2, CD302, APAF1, SERTAD2, KLHL18, GFPT1, KDM6B, TUSC2, CPNE8, LPAR2, KIAA0930, SUGT1, NARF, ZNF467, FBRSL1, DPEP2, RNF111, SLC45A4, CREG1, PRNP, FCHO1, AGGF1, CUTC, COASY, CTBP2, KDM4B, HPS3, NLRP12, NDUFS6, STX7, NMT1, PABPC1, CCNL1, S100Z, MAD1L1, SNX17, SLC1A5, TUFM, RTN3, CHSY1, FGD2, P2RY13, EIF5, CHCHD1, KLHL24, ALKBH7, SPG11, VAC14, CLTA, ARMCX3, SCIMP, HLA-DQA1, EIF4A1, MIEN1, CCDC57, GPAA1, GCNT2, SCAMP3, MRPS10, ZBTB7B, PWWP2A, FYB1, TIAM1, OSBPL9, SDF2, NFE2, SDCCAG8, CDK19, TSC2, CRISPLD2, COQ2, KPNA2, SLC25A36, ARHGEF3, CPPED1, MRPS14, ARRB2, NHP2, NAIP, PARP8, PLCB2, STARD3, LPXN, BCKDK, NUDT16L1, ZFP36L2, GIMAP4, COX19, SLC38A2, FASTK, OSGEP, BABAM1, PARL, DOP1B, SLC39A10, PSMB9, SLC11A1, NOTCH1, DGCR6L, CALHM6, ABHD3, VRK3, EXOSC4, DDX56, RPL6, ZNF146, UNC50, PYCR2, STAC3, NDUFS7, EHBP1, LETMD1, VPS35, BAD, MEPCE, DESI1, WDR74, COX16, MTF2, ARHGAP35, IDI1, RNF113A, CHORDC1, PUM3, EXOC1, UBAP1, GIGYF2, ATP5MC2, PCBD1, DISC1, STAU2, PDCD6, EHBP1L1, SNTB1, TBC1D5, CHTOP, REEP4, UBE2K, TARDBP, GPAT3, RGS2, SLMAP, KIF13A, USP48, NSUN5, ACTR1B, PPM1M, SDF2L1, PCNX4, SYNRG, TGIF2, USO1, RNF31, NUDT16, PSMG3, RP9, FAM174C, GADD45B, GSTO1, ATXN2, ANKS1A, LUC7L3, HSPA6, SNRNP25, ARL15, RGS18, C1orf162, FCGRT, CTSB, TMUB2, ARHGAP45, ZNF791, MRPL16, ARHGAP17, MED8, CHKA, CCT5, SRP19, USP36, CRIPT, RPS4Y1, TMEM71, AP2S1, HLA-DRB1, FAM53B, SLC39A1, GMPR2, MT-CO2, ATF3, UBXN11, PES1, MRPS18B, RSBN1L, PDCD10, HNRNPAB, ENTPD6, FARSA, HDAC10, LY86, ZNF335, RGS14, TIMM8B, ZNF821, FKBP15, TSPAN4, NDRG1, TIMMDC1, ARHGAP25, ATP5PD, SLC16A3, SS18L1, DDX18, ATP5IF1, SPNS1, TECPR1, PPID, PEF1, NUDT22, SETX, NDUFA8, SH3TC1, MLXIP, UPF3A, CD36, CIDEB, PPIB, NUFIP2, GIMAP2, LARS1, ZSWIM7, DCAF12, ATRN, VPS39, ZBTB35, GMDS, PTCH2, ATXN10, STAMBP, KCNK6, SGK3, POLR2J3, BICD2, OGFR, RPS10-NUDT3, KCNE1, RPL26, LSM10, URM1, HMGCS1, SIRT7, STIM1, ARL2, KLHDC3, NISCH, ERN1, LACTB2, MRPS18C, TMEM219, ZMYND8, RPS24, CCNI, NUDT4, COMT, ADK, UQCC2, TK2, SEM1, CFAP298, CDIP1, ZNF710, RPP38, XPO1, HLA-DPA1, NDUFB3, NUBP2, RARS2, IRF3, ARHGAP27, MROH1, ZYG11B, TRIM25, HDAC8, CARD9, M6PR, LTAP1, SFXN5, RPLP0, GSR, RPS6KA4, LAMTOR4, RPS19BP1, EXOSC10, RPL36, DHRS7, EIF3A, PSD4, TXNDC12, RRP7A, ATP5MF, PLEKHJ1, RBP7, ZBTB1, ISG20L2, GYG1, MAPKAP1, IWS1, SESN1, IFI30, MCM3AP, PNKD, TCIRG1, PRR14L, RCSD1, PNPLA6, UPP1, HLA-DRB5, CIAO1, LARP4B, TMEM101, RPL26L1, TARS1, HLA-DQA2, IPCEF1, AKAP7, TXNIP, ATG4C, PARP10, MAP1LC3B, BRMS1, MRPL12, RAB1A, USP15, HSP90AB1, TMEM192, NDUFS8, MRPL17, LILRA6, ATPAF2, CCT2, CTCF, IGF2R, C5orf24, SPECC1, CPSF2, BORCS8, UROS, PNP, POLB, QPCT, SLC66A3, ATE1, IMP3, CNOT3, CYBC1, CISD2, AKAP8, NFIA, LONRF3, LYL1, SIPA1, TPCN1, MT-ATP6, AKNA, SLA, AP5Z1, NR4A2, PDCD2, JUN, NBEAL2, GCA, APBB1IP, AAMP, MANF, VAMP8, CWC27, DNAJB2, WASHC1, ING4, SMIM14, YWHAG, DYNLL1, TPST2, RAP1GAP2, SRRM2, INPPL1, RHOB, CWC22, COA6, TRA2A, TMEM91, USP10, RNF213, SDHAF2, DPP7, RNH1, PPP5C, TRMO, HIVEP2, TRIB1, ELP4, DTNBP1, TRA2B, MOB3A, DAPP1, STX10, ATP5F1E, PTPA, NCF4, PPP6R1, MAP3K13, CREBZF, MON1B, CREM, ADAP2, CCDC18, REX1BD, CD300LF, TINF2, RASSF1, MID1IP1, TFEC, NBPF14, MGAT1, COQ4, SLC9A1, MCOLN1, ZNF703, MRPS25, CBR1, HSH2D, FBXO9, ATRX, HEATR5B, EGR1, TRPS1, DAPK3, NDUFV3, NLRC4, SYNCRIP, PRAM1, DYNC1I2, SPOP, TBC1D22A, GLA, GGCT, GRK2, SNRPD2, SMCR8, ATP5PO, S100PBP, CBX4, CDC16, ANKRD17, TMEM175, MTDH, ZBTB11, TMED3, TUBA4A, OSBPL11, FAM43A, RNF24, RPS27L, MICOS13, CELF2, MBP, PDSS2, VPS8, PKNOX1, AIMP2, KLHL15, FIS1, NDUFA3, PTK2B, NDUFA2, ULK2, HEXB, MRPL36, NMRAL1, PHPT1, CRYBG1, RGS19, RENBP, RABGGTA, DPM3, WSB1, PTMA, PCM1, STK38, CD1D, SAMM50, IL16, SERBP1, MRPL13, SUPT20H, RSRP1, IKBIP, DECR1, PIGX, DIP2A, FIG4, MIS18BP1, FAM53C, ZBTB20, BTG2, SIPA1L3, NKAP, TSPO, KANSL1L, ACTN1, OXLD1, PCCA, MFNG, QKI, DUSP23, SPG7, PITHD1, ITGAE, TBC1D2, ATOSB, TMEM258, TRMT1, TTYH2, DOK1, TIMM17A, PI4K2A, S1PR4, FAM168A, MPDU1, PIP4P2, UPF1, DENND10, NPL, TEP1, RBMX, ARMC10, POLG, MTFR1L, PAXBP1, ADGRE5, HVCN1, TMEM176B, GANC, TIPE2, PIGBOS1, TLR1, SURF1, TBC1D10B, NHSL2, HEBP1, CLCN3, SLC19A1, TST, RNF138, ATP5PF, FBXL15, RPUSD3, UCHL5, PLPBP, DDX49, SLC35A1, GLS, NPEPL1, USP32, SLC25A40, TNF, LTB4R, CNTRL, COX7A2L, CEP63, PARVG, CIAO2A, ROMO1, NCEH1, SLIRP, GTPBP6, VPS36, ME2, LRP1, KGD4, ARL16, RNASEH2C, TFCP2, LTA4H, COX14, MYO1F, DOCK11, KLHL20, RPL34, OCEL1, FBXW5, CCDC174, MAFF, MPPE1, TMEM160, TATDN3, NEK1, TAOK1, TIMM10, AIMP1, LRRC25, MLKL, DHRS7B, MYCBP, RBFOX2, RHOT1, SERP1, MT-ATP8, MRPL32, HSD17B11, ACAP2, RBM10, RAB5IF, TRMT10C, VPS37A, PIBF1, RPTOR, SLC71A2, RNF34, RPS28, MRPS7, BAG4, FLI1, TIGAR, NDUFC1, TECPR2, ST6GALNAC3, ZNHIT1, SRPK2, MLEC, NIT1, DCXR, AKAP9, ABI1, IER5L, GASK1B, STK16, LCP2, MRPL27, SIRPB2, OSTC, ZCCHC17, MT-ND2, ATP6V1C1, TRIM44, TMEM87B, SIRT2, HMGN4, CPSF3, TMEM183A, ATF7, FBH1, DGLUCY, COPS5, FGL2, TCHP, CLK2, TMT1A, CEBPZOS, PANK2, NUDT2, UCP2, TM7SF3, RPS3A, CROCC, CYP1B1, ARF4, GSDMD, PMM2, POLR1D, MAPKAPK3, MRPS26, ARFRP1, ATG3, DHFR, SNX19, LRRC41, TUBB4B, EIF4E, ITGAL, ARID5A, PADI2, SEMA4D, CEP57, TRIM27, DOCK8, CEBPZ, JADE1, GNL1, GIGYF1, HEXD, SLFN11, MIDEAS, STAT6, NDUFS2, DUSP1, HFM1, NEDD8, SLC3A2, CNIH4, WNK1, ATP6V1A, HRH2, CD68, ATP5MC1, INTS6, ABRACL, DEF8, EIF2AK3, COPS3, PRPSAP1, RPL30, RAB20, PFDN2, BAZ1B, C15orf61, VDAC3, COA3, TIMM9, HSPA5, BCL2L13, ICE2, PPIF, LSM2, MSRB2, DENND1A, PLEKHA2, EXOC6, JMJD1C, TFAM, CXXC1, RPL24, RNF146, LGALS8, ANKRD27, MRPS28, PTRHD1, TADA3, TPRKB, PHLDA2, PDZD8, HSPA8, MKKS, NT5DC1, HMOX2, SPAG9, BLOC1S1, STAB1, PET100, HS1BP3, LPAR6, ITPR1, AHCYL1, COPB2, TSEN34, TAF12, PYURF, TMEM176A, WIPI1, ZNF672, GFER, GALK1, ZNF593, MIIP, CLK1, CCDC107, MRPS16, SLC7A6, MPV17, LRRK1, SERF2, GGA3, STX16, APTX, TRAPPC8, RAB24, GCHFR, CEP95, IK, DNAJC19, LBR, SCAF4, MSL3, MESD, PDCD7, GBA1, DNM2, ACBD5, HK1, NME1, B3GNT2, SCAP, ARHGAP4, DGUOK, LY96, CHCHD7, INSR, RASAL3, MGRN1, METTL23, P2RX7, LYPLA2, ISCA2, PIP5K1B, RPL41, MGST2, PDLIM2, FRAT2, CTNNBIP1, DCAF11, GLRX, LMTK2, ZNF804A, BCKDHA, UQCRQ, RUNX1, PSME3IP1, CD300LB, ATXN7L1, MRPS34, RPL8
Column: CTM2-15-e70518-s020.xlsx-fm_mono_relpase_0late_4-Table_S11_Complete_list_of_differentially_expressed_genes_DEG_upregulated_in_monocytes_from_patients_with_late_relapse

Paper: PMC12623151 (part 3 of 3)
